Paper: PMC11754075
Source: Rummagene, which extracts columns of genes from supplementary tables. Genes are given as human symbols even where the study used another organism, and not in the table's order.

Column: main.nxml-Table_1-Gene; mmc2.xlsx-S2-Gene
Genes (37): ZFAND5, WASF1, DENND5A, ARHGEF18, D2HGDH, KLLN, TEX36, FAT4, SPARCL1, SETD7, TPK1, NEURL1, DGAT2, AJUBA, KLF6, KIF25, GPBP1, MBP, FOSL2, EIF2A, PTTG2, FLT1, FADS1, ATP10D, SPTLC3, INSC, LDLRAD1, SLC27A6, TMEM150B, ADI1, IRF8, ALKAL2, NYNRIN, NTAN1, MBOAT7, SYNE2, LIPC

Column: mmc2.xlsx-S3-Gene
Genes (1652): MMP26, KAT5, UTP18, CLPTM1, SMC6, SPTLC2, GIMAP6, OVOL1, CYTL1, HLA-DPA1, CDA, FBXL17, ACVR1C, MFSD2B, DLGAP2, PCSK6, PMAIP1, STMN1, PTPRJ, FHIT, HYOU1, TRANK1, CFL2, DYNC2LI1, SECISBP2L, CEBPG, ABHD12, INPP5F, PPP3CA, MUC2, ADAM10, ZNF101, TMPRSS6, TOM1, ABCA6, KCNK3, MBTD1, MON2, ABLIM2, LGR6, TFG, TCEA3, NR1H3, MYBPC3, TMEM163, PDE4D, TLCD4-RWDD3, FAR2, PRMT6, MFHAS1, GPIHBP1, RNF214, PMVK, CASTOR2, ZNRF3, TCF12, AMFR, SF3B4, SGPP1, ZNF800, MAFB, RNF168, DENND4C, PBX1, TRIM63, GPR139, ANGPTL4, DGKZ, HYDIN, ORM1, DEGS1, SNX11, BUD13, CHD6, CRACDL, MBL2, KANK2, DIXDC1, DNAJC16, FIZ1, FBLN1, EVI5L, DNMT3B, ABO, UBAP1, GALNT2, ADGRA3, CARMIL1, PRSS38, ZBTB20, RP1L1, PPM1A, FAM24B, ARID2, MET, NUCKS1, CRB1, PID1, OSBP2, PEX6, TMEM106B, THRB, GATM, RHCG, FUT2, RBMS2, MARF1, LOC102724183, SPMIP5, HBP1, KCTD10, NOTCH4, STX1B, IGSF23, CDK17, GPAM, KIF9, BTC, BRAP, MFAP3, SH2B2, USP1, KNL1, PDGFC, UBE2L3, MYO5B, SPIC, ZBTB42, WWP2, HMGN1, TPM1, DPF3, PLCE1, ZNF329, PROX1, RYBP, HIVEP2, SPC24, KCNH4, GRAMD1A, TMEM59L, DDX46, CCDC102A, NELFE, RPL23A, FOXN3, C17orf58, ANP32B, PLEKHH1, CYP26B1, SLC17A2, ABCC1, VTN, GSDMA, MPP3, TRAF3, PXK, ARPP19, HOXB3, PTGER3, RALBP1, GPR61, RPS6KA1, LASP1, FGFR4, DGKQ, VPS53, APOA4, NR1I2, RNF157, PRKAR2A, ATP13A2, WWOX, NIPSNAP1, SLCO1A2, CFH, HOOK1, ITGA9, HCAR1, ZNF335, SMIM20, DTNB, FGF21, CSF1, MED1, CSNK1G3, PDE10A, RPL31, NLGN1, ZNF235, ZBTB16, USP19, MSRB1, CD163L1, BAZ1A, MTHFD1, AGPAT3, PPBP, CSAD, ANKRD30A, CARMIL2, GCC2, KCNJ12, FABP1, GRAMD4, PITPNM2, EPHB4, MAF, VGLL3, ERCC8, TRMU, FRG2B, APOD, KLF15, HERC1, ASAH2B, LPAR5, PADI4, SH2B1, PLEK, FN1, HNRNPK, RAF1, BLTP3A, PSRC1, TAFA5, SDR9C7, A1CF, EML1, APPL2, TIRAP, RSBN1L, ZNF165, PPARA, SNRPD1, VEGFA, GAL3ST1, KCNK16, FTO, FEN1, HNF4A, ZNF404, UNC5CL, DPP6, GALNT6, ACO1, OR4C46, TBC1D13, GNAL, GAREM1, RFWD3, DLG4, B4GALNT3, TMPRSS5, GSE1, MBD3L1, RAB2A, UHRF1, RNF150, CMTM7, MARK2, ASCC3, GINS2, SELENOM, CTF1, B4GALT1, RALY, WDR89, CLMP, JMJD1C, IKZF3, C12orf42, SCD, ADAMTS3, ALG14, SNX5, H2BC5, BRI3, MON1A, MYLIP, AKT1, EGR2, NUFIP1, REEP3, CMTM6, CYSTM1, MITF, PCSK9, ATP10D, DVL1, KIT, VLDLR, SYS1, STXBP3, MOB1B, PPT2, CDK19, MAP3K19, F5, CNN2, GSTA5, RREB1, DHRS12, PLTP, KIAA0319L, CD68, SPTY2D1, SLCO1C1, PLEKHG3, OIT3, ITSN2, ABCA8, IGF1R, PCDH10, SMCR8, HMGCR, EDC4, PLVAP, ARHGEF26, SH3YL1, WDR20, PAFAH1B2, SNRPC, TXNIP, PXMP4, S100A10, INAFM2, NBEAL1, NPEPPS, CCDC171, HAVCR1, GATA3, GALNT16, UBALD2, ADAM19, LRP1, RBM39, CEP72, UBE2E1, IL6R, ALDH4A1, POC5, HAX1, ZSCAN23, BEND3, L3MBTL3, CAMKMT, VCAN, MARCHF8, DBT, RTRAF, DNM3, C10orf88, MEX3C, ETV5, CDKL2, ANKRD28, GIMAP7, ABCB11, MIA2, GREB1L, SARM1, MCC, CCDC170, ADAMTS2, KAZN, USP34, FLACC1, G6PC1, CERK, SLC33A1, EPGN, AMBN, COL5A1, FUT6, RAB8B, BMP7, VARS1, INPP4B, EPHA2, DDX42, HAS1, ATG16L1, RPTN, SLC25A17, BAHD1, PLPPR1, MACROD1, CREB3L3, OR10K2, KRAS, CCDC181, PPP6R2, ZBTB41, RBCK1, SLC2A2, SLC19A3, NUDC, LRP8, PDSS1, UBE2E2, ADGRV1, SP1, EMILIN2, NTAN1, CDC42SE2, TMIGD1, CYP20A1, SLC25A31, TENT4A, PCLAF, ADAM15, DNAH17, FBXW10, MAU2, JAK2, XPNPEP3, SPPL2A, GLTPD2, PEPD, GATA6, PHF21A, EEIG1, MFSD2A, GTPBP1, RASSF6, EPM2AIP1, RXRA, C2CD2L, CHLSN, COMMD7, FCGR2A, TNFAIP8, PNPLA2, TMEM45B, ABCB4, MAP2K5, RUFY4, FARP2, DEPDC1B, POC1A, TMEM86B, AKR1C4, KRI1, NDN, PLCB3, BBS1, PTTG1IP, IDE, SAR1A, SMG6, FLG, P4HA2, IL1RN, NFRKB, NEGR1, PPP2R2A, SMARCA4, GABRB1, ITGAX, ILRUN, FAM162A, R3HDM2, NAP1L4, STON1-GTF2A1L, HELZ, PKD2L1, GPR156, MAP4, DCC, LPAR2, LDLRAP1, MADD, PSMG1, STK38, KLF13, PFDN2, MPPED2, NFXL1, SIDT2, SP4, PHC1, PHETA1, MOGAT2, MLXIPL, NKX3-1, LARP1B, TMEM147, LPCAT4, TCF7L2, ABCC3, GABRA6, BLZF1, TCEA2, PARD3B, SF3B3, FBXL20, SNX27, GUCD1, COG5, KCTD17, ZPR1, PHLDB1, CTNND2, G3BP2, RRBP1, FRS2, TNFSF13B, AKAP6, AKAP1, ZNF846, SGSM1, TMEM229B, SH2B3, AFF3, NFATC1, APOL3, NAT2, GRM4, ERGIC3, SETD2, IRF2BP1, GIGYF1, UBE2I, LLGL1, OR8I2, USP24, MYH11, EBF2, KIRREL3, HLA-C, NUDCD3, CYP4F2, ZNF746, CD96, PCM1, DIP2B, GMIP, IL10RA, ISG20L2, ITPR2, NOSTRIN, APOA1, ZNF148, HSCB, SOX17, ALKBH5, PARP6, RGS17, CYB5B, ZNF385B, ELOA, CCAR2, PABPC4, CALN1, TRIM54, RPH3A, IFT172, HLX, CAB39L, UBE3B, KDM4B, SEMA4A, MYO9B, VKORC1, SYT7, COMT, CADPS, FLAD1, ONECUT1, KLF14, AFF1, OR6P1, DMRT2, MAP4K4, COL18A1, LIPA, CACUL1, CHD9, PCK1, RFC2, PRKAG3, TAP1, FPR3, DOCK6, LILRB5, CPT1A, MVK, SLC45A3, RAB11B, CEP68, PRSS3, PROX2, ST3GAL2, ERBB4, STAB1, ORM2, DLK1, TUT7, GSTA2, SYT1, WDR43, PCMTD2, FNIP1, CA11, GBF1, PPP6R1, TBKBP1, DDX17, TECTB, COG2, NF1, UGT1A1, IRF1, ASTN1, TNXB, EVI5, COX6A1, PINX1, ATOSA, CPEB2, SIPA1L3, TCHH, LUC7L2, LY6H, PNPLA3, RCN3, HLF, HMGA2, GPCPD1, SNX13, PALM2AKAP2, XPO1, MTF2, IQGAP2, RIT2, LIPC, ARFGEF2, TGOLN2, EML3, MGAT5, LRBA, AKIRIN1, CYB5R3, BRD1, MTARC2, EFCAB13, PROCA1, SPTLC1, DNAH1, PKD1L3, DENND1A, SSPN, SEC14L6, KIF13B, RRN3, DLC1, HK1, SORT1, TRIM29, DDX56, ITPR1, POLDIP3, KMT5A, XKR6, P2RX3, COL25A1, SAMD12, TYK2, FTH1, GRB7, FLT3, SHTN1, TENT5C, ACACB, KPNA1, CDKN1A, ASZ1, ZNF638, QSOX2, ACTB, BLMH, PSORS1C1, INPP5A, PPARG, TXK, ARSG, SLC17A8, ACSS2, CDC25A, TDRD15, SLC25A19, APOC3, AGPAT4, QPCTL, KIAA1671, PON1, MXD4, LACTB, FAM187B, GSK3B, SEC16B, ACSL5, IRAG1, DNAH10, RPS6, BCAS1, MLX, NOVA2, SIPA1, CCDC77, PLD1, TMED6, ITCH, VPS11, RHCE, CPS1, ARHGAP10, GAK, CNOT12, NUP210L, ZC3H4, LIPG, SCAMP5, NOTCH2, FGB, MACO1, CWF19L1, TP53, ZNF90, SERTAD2, APOH, MYRF, DDB2, DAGLB, LCT, TNFAIP3, SYT10, CSMD1, DAB2, PLXNB2, SYTL1, PSME4, HMGXB4, BANP, PLA2G10, STARD3NL, ZNF737, COPG2, LINGO2, NDC1, SPRED2, ASPSCR1, IGF2BP2, PRPF31, CCHCR1, PNKD, RALGDS, KCNK17, WDR81, SUN2, NFIA, SEC61G, GPR85, MIMS1, PCCB, RMI2, FASN, B4GALT3, MAPKAPK3, PRRC2A, ATP1A2, N4BP2L2, ZGPAT, PERM1, HNF1A, CXCR4, CMIP, RASIP1, DLG2, PIGH, SGPL1, CLEC4M, LRP4, HDGFL2, DDO, ZNF160, ADH5, GATAD2B, ACSL1, HLA-DQA1, RANBP17, ZNF490, SNX10, LCORL, CDK14, BTD, VASP, MAP3K1, NEO1, CNTN4, TMEM40, PLAUR, TUSC3, FAM227A, BACH1, RMI1, RFX5, MYCL, ACP1, RNF145, LIMS1, VWA3B, RPS11, EHBP1L1, FBRSL1, RTKN2, IRF2BP2, STAT3, KLHL8, SLC22A5, SSH1, SLCO1B1, CCDC63, PDHB, FBXO41, MAPK8IP1, SDC1, ROCK1, TF, ATG4C, SSBP3, RDX, MB, CORO1C, PRKN, ZNF222, NCOA1, ANGPTL1, CD36, AXDND1, PPP4R1, PHACTR2, CDKAL1, TRIB1, KLHL29, CACNA2D1, HLA-DRA, VMP1, FOSL2, SPATA20, EYA2, ITGAM, PCOLCE2, PATJ, TIMCC, RABEP1, RIGI, PTCRA, LIN54, SLC22A4, ZCCHC8, GTF3C2, PLCB1, POP7, DNMT1, CREB1, SNTB1, PLK2, ANXA9, RFT1, IKZF1, RMDN2, GDF7, SLC16A9, MSL2, NR2E3, AGPAT1, MARCHF5, C2, SIAH3, NUP88, TRIM31, ITGA1, TRIM5, TMBIM6, ATG7, ABHD15, CTBP2, CILP2, CYP21A2, LMF1, MMD, GABRG2, ZZEF1, BRD2, CEACAM16, RHBDD1, CFAP107, RILPL2, RETREG3, SLC27A5, BEST1, EDEM3, CD300LG, CPLX3, GPR146, PIAS4, CCDC200, TOMM40, CDK12, NRL, ZDHHC24, CCND3, TTBK2, NUTF2, OSBPL7, ANLN, MARCO, NRXN3, ACSL6, ARMC2, GIPR, LAMC1, PDGFD, IFI35, ABCA1, CCDC51, SPTLC3, PTBP1, FAM13A, KCNAB1, GINS1, MTOR, CAD, TRPS1, RAD51B, ANGPTL3, NFIC, DNAH11, PDXDC1, DOCK7, NCAN, CIROZ, ITIH3, MPV17L, ZFP1, SLC22A3, LYPLAL1, PDHA2, ESCO1, ABHD3, AMPD3, HIC1, ZNF648, DPY19L3, SLC16A4, C12orf43, SPRYD3, FRK, HSD3B7, PRKCE, CYP26A1, TIA1, APOC1, TERT, NRBP1, C4orf17, TSHZ2, AZIN1, APOB, ST13, ZNF664, TP53BP1, CYP4F12, KLHL17, MICA, LONRF1, SLC67A1, SLC12A2, SETD1A, PLA2G12B, IRS1, LIMK1, MAP3K4, MCMBP, CORIN, PGLYRP4, DIPK1A, UGT1A8, PATL2, ZNF600, CYP39A1, M6PR, SUGCT, EHBP1, CERT1, FGFR3, GMNC, E2F3, MEIS1, SEC14L4, USO1, RBM5, PDS5A, QTGAL, SGCD, COLEC11, BTNL2, CACNA2D3, THOP1, OTUD7B, UBAP2L, BABAM2, UBE2D3, N4BP2L1, SNX17, CD163, APOC4, PLSCR4, FGFR1, PLA2G12A, SETBP1, ZNF664-RFLNA, ERBB3, RRAGC, MTARC1, LEPR, TBX18, PATL1, COL6A3, ZNF574, ALK, SPTA1, PPID, TCF15, POLR1G, COX16, TYRO3, TPRA1, TTC38, NBR1, REPS1, SELENOI, HLA-B, INSIG2, CBLC, TXNL4B, MYBL2, PAM, CASP8, MTUS1, C2orf42, CNTNAP2, SYNGR1, ATAD2B, ZNF423, ADRB1, NFATC3, CLDN16, PPM1G, CETP, PIGC, IL38, ADD1, FGF11, ELAPOR1, TSEN15, ZDHHC18, NF2, GPR75-ASB3, SEC16A, PYGB, CAND2, AMPD1, GAS6, TOX, PLA2G4F, SLC44A1, PLIN1, LPIN2, SLC51A, BANK1, YLPM1, MCCD1, SLC12A3, COBLL1, SPON1, NCOA3, H1-5, CNOT3, FZD2, BACE1, SPACA1, HGFAC, NBEAL2, BRCA2, NCOA2, UVRAG, CD83, AGPS, SEMA3F, LPL, COX7A2L, UBASH3B, TSC22D2, RSPO3, KLHDC7A, IRS2, ELOC, FCGRT, POLR2E, STAG1, BRWD1, FCGR3B, PSKH1, NAV2, TM4SF5, FHAD1, PPP2R5E, DPEP2, STARD3, EFNA1, ZNF652, HPR, PARP10, TIMD4, JAZF1, NID2, HARS1, BMPR2, PTPRM, SOS2, TTC9, PDE3A, DSCAML1, TSEN34, TFPT, ITGB7, KLHL31, ZFPM2, INHBC, CNKSR1, ABCA10, RARA, LDAH, PTPN3, MED23, PPP1R1B, DR1, CTSB, OSBPL9, VAC14, POM121L12, RBKS, PACC1, ANKDD1B, SULT2A1, ADAM23, ZCCHC10, PBRM1, ARHGEF15, SDK1, TBC1D8, KCNH7, MEMO1, SETD5, LCAT, RSPH6A, NR5A2, APOL6, MERTK, UBXN2B, SAMM50, BAIAP2L1, MAP3K20, PTPN14, NOLC1, CNTNAP4, MAPK4, GPR180, SSBP4, CRY2, ARNT, ARHGEF28, BTNL3, FUT8, BLK, GSTM5, CASZ1, CFAP97D1, BNC2, FADS2, MTSS1, RAB10, TBL2, FRY, PCSK5, DCP2, MBNL1, ASGR1, MACF1, COL26A1, ZFPM1, F2, MEI4, ECHDC2, TUBD1, ADAR, SNX14, DPP3, SBNO1, MBOAT7, ARCN1, LRMDA, DNER, FAM117B, ST3GAL5, BPTF, AURKB, UAP1L1, ACAD11, HHIP, HCAR3, ST3GAL4, HFE, DNAH12, CCDC92, IGSF8, UGT2B7, NYNRIN, SIK3, SLC4A1, TAOK2, SPRYD4, APOA5, NPC1L1, PGS1, ZC3HC1, ASPM, EYA1, SORCS2, SPATA31H1, TET1, GFAP, LY96, IGHMBP2, CD101, TGFB1, FAM228B, KLF12, SUGP1, DHX38, ACP2, RAB21, SORL1, ABRACL, BAZ1B, TNFSF4, MC4R, TSPAN14, TOP1, PCIF1, VIL1, HS1BP3, THEM4, ARV1, TULP1, LMAN1L, ANKHD1, RASSF1, CYP7A1, DEFB134, NPAS4, NDRG2, GABBR1, OTOF, SACS, SLC9B1, FRMD3, ZNF580, ABHD2, NOC3L, ZHX3, SLC12A4, FAF1, ABCG8, PRKD2, KCNJ2, EGF, YDJC, MTTP, CFAP206, ERMP1, BCL3, EMSY, PGAP3, DNAJC13, NR1H4, COL4A2, AOC1, SKAP1, IFFO1, POC1B, BNIP1, TTC39B, RIC1, PLA2G4D, CITED2, TESK2, SNX8, SHROOM3, PAQR5, ELOVL2, SLC4A8, BCAM, RAB3GAP1, PBX4, METTL24, RCOR2, SERPINA1, AXL, ALG1, BDNF, SCAF11, CSNK1A1, NEUROD2, SLC22A16, STK36, ATAT1, GLP2R, BMAL1, PPIF, TPH1, ERGIC2, ZMIZ1, CD33, ATF1, CERS2, GCHFR, FAIM2, DNAH3, CUX2, BFAR, EEPD1, ATP2A1, PPP1R9A, TRIM2, ART3, SESN1, B4GALNT4, WNT2, MIDEAS, BCL2, ENTPD6, SOAT1, HEYL, C4orf54, HSPA4, ZBTB9, AHR, TMEM175, PCDH17, PLEKHG1, OPTC, GFOD2, CDH8, MCM6, ZC3H12C, CEP164, ELF1, PKD1, NPC1, HIP1R, RNF103-CHMP3, SOAT2, PKN3, ARHGAP15, ZNF512, FRMD5, LCMT2, PAQR9, SLC25A29, USP39, OPRL1, ALDH1A2, CPEB4, PNPO, SMIM24, PCSK7, RPF2, BACE2, RAB3IL1, PCDH20, ILKAP, GCOM1, SIGIRR, DPEP3, CNIH4, ANKRD17, RFLNA, PHF11, HDHD5, RAPGEF3, PCBP2, AGPAT5, SCGB1A1, DMTN, TMEM176A, ZRANB3, GCK, CFAP251, DPYD, NECTIN2, NIBAN1, TGDS, SMIM13, ABCA7, BMF, EXOC6, UGT8, ELL, GOSR2, PRR5L, XRN1, NDUFAF2, THADA, ZFP36L1, SBNO2, LPA, CELSR2, FADS3, INSR, TMEM258, LITAF, ST6GAL1, TGIF1, PPP1R13B, NCSTN, LMAN2, AKNA, SCARB1, POR, HLA-DQB1, PMFBP1, NDE1, UBXN2A, METTL25B, SLC39A8, SMAD3, PSMD3, NUCB2, TNFSF10, GCKR, NUP93, PLD2, ZSWIM5, EIF4E, C1orf52, TCAP, AQP9, CAND1, UNK, TMEM151A, FNDC3B, RGS12, MYPOP, RBM6, CREB3L2, DOK7, RP1, CSF3, A4GALT, NFAT5, ZNF76, ZFHX3, TNFSF12-TNFSF13, WDR72, TNKS2, FADS1, GNMT, PCNX3, SYT9, CIBAR2, ZYG11A, TMC4, CES1, PPP5C, MTHFD2L, CERS6, DAPK2, HLA-A, GATAD2A, ESR2, TRAM2, AGBL4, FOXP1, MGRN1, BEAN1, HTT, ZGLP1, STYXL1, LDLR, ADCY5, ACOXL, DMGDH, ZNF274, TMEM259, UQCC5, SULF2, PSMB10, UBE2L5, TRIP11, NPR1, ADCY9, SH2D4A, KPNB1, TET2, SYCP2L, PALM3, FAM81A, SYNJ2BP-COX16, NSD1, NFKBIL1, VGLL4, EHMT2, UPB1, OR4A15, HBS1L, SCAF4, LRPAP1, TLCD4, BMERB1, MTMR3, HPN, SH2D5, MYCT1, NTSR1, RNF212B, PLOD1, ADH4, OR8J1, EPO, EMP1, CAPN3, CAST, PNLIPRP2, TMPRSS11E, PTPRN2, AVPR1A, PEMT, SLAIN1, SLC27A3, ARID5B, HELZ2, ERLIN1, CTCFL, KDSR, TNPO1, RBFOX3, ARID1A, RIC8B, MAP2K7, LAMB1, TMEM70, APOE, MARVELD3, VPS13D, HIPK1, CERS4, CUX1, POLR1C, IGF2R, GABPB2, DTX3L, SAMD4A, MAP3K5, GAB2, UBE2K, CLDN15, DAB1, CARM1, RFC3, SLC22A1, TSBP1, PLA2G6, PIK3R1, ELOVL7, ASAP3, JMY, GATA4, IRF8, SLC26A2, RNF215, PLEC, MTCH2, CALCR, CHEK2, LBH, RER1, PPP1R3B, TYW1B, TM6SF2, ATXN2, POM121L2, HORMAD2, ASCC2, SCCPDH, C20orf173, MAP1A, MCU, PLXND1, MMAB, GPRC5B, DAGLA, PRKAR2B, ANK1, NIPAL1, RABGAP1L, FBXO28, ANKS3, SF3B6, ARHGAP45, RNF111, ARL15, FFAR4, CYP2D7, COX4I2, MAPK10, MICAL3, FUT3, NINL, RAB6B, MAP3K6, BICRAL, EYA3, FAP, SLCO5A1, MUC7, PARN, SLC25A30, LHFPL7, SYNE2, ZNF627, MS4A6E, ZNF385D, RBBP5, PRLR, AGPAT2, PDE3B, TEC, ABCG1

Column: mmc2.xlsx-S4-Gene
Genes (28): SPTLC3, DGAT2, ATP10D, TMEM150B, SLC27A6, EIF2A, KLLN, FLT1, NTAN1, MBOAT7, KIF25, LDLRAD1, AJUBA, ALKAL2, ADI1, GPBP1, ARHGEF18, D2HGDH, WASF1, SYNE2, FOSL2, IRF8, FADS1, INSC, SPARCL1, NYNRIN, TEX36, LIPC

Column: mmc2.xlsx-S6-gene_symbol
Genes (27): SPTLC3, SPARCL1, FADS1, PDXDC1, BRSK1, PTEN, KIF25, TMEM150B, SH3YL1, ATP10D, FLT1, TRAPPC12, ADI1, ZFAND5, GDA, FOSL2, NTAN1, D2HGDH, DGAT2, NYNRIN, WASF1, KLLN, FADS2, ADCY4, MBOAT7, IFT172, ALKAL2

Column: mmc2.xlsx-S6-gene_id_v2g
Genes (27): TRAPPC12, PTEN, D2HGDH, TMEM150B, TMC4, SPARCL1, FADS2, SPTLC3, FADS1, KLLN, IFT172, SH3YL1, GDA, WASF1, FLT1, ADI1, ALKAL2, ZFAND5, ATP10D, PDXDC1, KIF25, NTAN1, BRSK1, ADCY4, NYNRIN, FOSL2, DGAT2

Column: mmc2.xlsx-S8-Locus
Genes (30): MBP, EIF2A, DGAT2, GPBP1, TMEM150B, FADS1, ZFAND5, ADI1, SPTLC3, LDLRAD1, FOSL2, SLC27A6, ALKAL2, KLLN, TEX36, ATP10D, NTAN1, MBOAT7, LIPC, KLF6, PTTG2, SPARCL1, SYNE2, NYNRIN, WASF1, FLT1, IRF8, NEURL1, INSC, KIF25

Column: mmc2.xlsx-S9-Gene
Genes (8): ATP10D, SYNE2, MBOAT7, FADS1, DGAT2, NTAN1, SPTLC3, LIPC

Column: mmc2.xlsx-S11-Locus; mmc2.xlsx-S13-Locus
Genes (6): DGAT2, NTAN1, MBOAT7, SPTLC3, SYNE2, LIPC
